Paper: PMC11538058
Gene lists read by software from the paper's tables and supplementary files (Rummagene). Names were converted to human gene symbols, whatever the organism studied; row order is not kept.

Column: Table1.xlsx-Sheet1-Symbol; Table5.xlsx-Sheet1-Symbol
Genes (750): AACS, ABCA1, ABCB11, ABCB4, ABCC1, ABCC3, ABCD1, ABHD3, ABHD4, ABHD5, ACAA1, ACAA2, ACACA, ACACB, ACAD10, ACAD11, ACADL, ACADM, ACADS, ACADVL, ACAT1, ACAT2, ACBD4, ACBD5, ACBD6, ACBD7, ACER1, ACER2, ACER3, ACHE, ACLY, ACOT1, ACOT11, ACOT12, ACOT13, ACOT2, ACOT4, ACOT6, ACOT7, ACOT8, ACOT9, ACOX1, ACOX2, ACOX3, ACOXL, ACP6, ACSBG1, ACSBG2, ACSF2, ACSF3, ACSL1, ACSL3, ACSL4, ACSL5, ACSL6, ACSM3, ACSM6, ACSS3, ADIPOQ, ADIRF, ADPRM, AGK, AGMO, AGPAT1, AGPAT2, AGPAT3, AGPAT4, AGPAT5, AGPS, AGT, AHR, AKR1B1, AKR1B15, AKR1C1, AKR1C2, AKR1C3, AKR1C4, AKR1D1, ALAS1, ALB, ALDH3A2, ALDH3B1, ALDH3B2, ALOX12, ALOX12B, ALOX15, ALOX15B, ALOX5, ALOX5AP, ALOXE3, ALPI, AMACR, ANGPTL4, ANKRD1, APOA1, APOA2, APOA5, ARF1, ARF3, ARNT, ARNT2, ARSA, ARSB, ARSD, ARSF, ARSG, ARSH, ARSI, ARSJ, ARSK, ARSL, ARV1, ASAH1, ASAH2, AWAT1, AWAT2, B3GALNT1, B4GALNT1, BAAT, BCHE, BDH1, BDH2, BMAL1, BMX, CARM1, CAV1, CBR1, CBR4, CCNC, CCND3, CD36, CDIPT, CDK19, CDK4, CDK8, CDS1, CDS2, CEBPA, CEBPB, CEBPD, CEPT1, CERK, CERS1, CERS2, CERS3, CERS4, CERS5, CERS6, CGA, CH25H, CHAT, CHD9, CHKA, CHKB, CHPT1, CIDEA, CIDEC, CLOCK, CPNE1, CPNE3, CPNE6, CPNE7, CPT1A, CPT1B, CPT2, CPTP, CRAT, CREBBP, CRLS1, CROT, CSNK1G2, CSNK2A1, CSNK2A2, CSNK2B, CTSA, CUBN, CYP11A1, CYP11B1, CYP11B2, CYP17A1, CYP19A1, CYP1A1, CYP1A2, CYP1B1, CYP21A2, CYP24A1, CYP27A1, CYP27B1, CYP2C19, CYP2C8, CYP2C9, CYP2D6, CYP2E1, CYP2J2, CYP2R1, CYP2U1, CYP39A1, CYP3A4, CYP46A1, CYP4A11, CYP4A22, CYP4B1, CYP4F11, CYP4F2, CYP4F22, CYP4F3, CYP4F8, CYP51A1, CYP7A1, CYP7B1, CYP8B1, DBI, DDHD1, DDHD2, DECR1, DECR2, DEGS1, DEGS2, DGAT1, DGAT2, DGAT2L6, DGKA, DGKB, DGKD, DGKE, DGKG, DGKH, DGKI, DGKQ, DGKZ, DHCR24, DHCR7, DHRS7B, DPEP1, DPEP2, DPEP3, EBF1, EBP, ECHS1, ECI1, ECI2, EGR2, EHHADH, ELOVL1, ELOVL2, ELOVL3, ELOVL4, ELOVL5, ELOVL6, ELOVL7, ENPP6, ENPP7, EP300, EPHX2, ESRRA, ESYT1, ESYT2, ESYT3, ETNK1, ETNK2, ETNPPL, FA2H, FAAH, FAAH2, FABP1, FABP12, FABP2, FABP3, FABP4, FABP5, FABP6, FABP7, FABP9, FADS1, FADS2, FAM120B, FAR1, FAR2, FASN, FDFT1, FDPS, FDX1, FDXR, FHL2, FIG4, FITM1, FITM2, G0S2, GALC, GBA1, GBA2, GC, GDE1, GDPD1, GDPD3, GDPD5, GGPS1, GGT1, GGT5, GK, GK2, GLA, GLB1, GLB1L, GLIPR1, GLTP, GM2A, GNPAT, GPAM, GPAT2, GPCPD1, GPD1, GPD1L, GPD2, GPS2, GPX1, GPX2, GPX4, GRHL1, GSTM4, HACL1, HADH, HADHA, HADHB, HAO2, HDAC3, HELZ2, HEXA, HEXB, HILPDA, HMGCL, HMGCLL1, HMGCR, HMGCS1, HMGCS2, HPGD, HPGDS, HSD11B1, HSD11B2, HSD17B1, HSD17B11, HSD17B12, HSD17B13, HSD17B14, HSD17B2, HSD17B3, HSD17B4, HSD17B7, HSD17B8, HSD3B1, HSD3B2, HSD3B7, HTD2, IDI1, IDI2, INPP4A, INPP4B, INPP5D, INPP5E, INPP5F, INPP5J, INPP5K, INPPL1, INSIG1, INSIG2, JMJD7-PLA2G4B, KDSR, KLF4, KLF5, KPNB1, LBR, LCAT, LCLAT1, LEP, LGMN, LHB, LIPE, LIPH, LIPI, LPCAT1, LPCAT2, LPCAT3, LPCAT4, LPGAT1, LPIN1, LPIN2, LPIN3, LPL, LRP2, LSS, LTA4H, LTC4S, LYPLA1, LYPLA2, MAPKAPK2, MBOAT1, MBOAT2, MBOAT7, MBTPS1, MBTPS2, MCAT, MCEE, ME1, MECR, MED1, MED10, MED11, MED12, MED13, MED13L, MED14, MED15, MED16, MED17, MED18, MED19, MED20, MED21, MED22, MED23, MED24, MED25, MED26, MED27, MED28, MED29, MED30, MED31, MED4, MED6, MED7, MED8, MED9, MFSD2A, MGLL, MID1IP1, MLYCD, MMAA, MOGAT1, MOGAT2, MOGAT3, MORC2, MSMO1, MTF1, MTM1, MTMR1, MTMR10, MTMR12, MTMR14, MTMR2, MTMR3, MTMR4, MTMR6, MTMR7, MTMR8, MTMR9, MVD, MVK, NCOA1, NCOA2, NCOA3, NCOA6, NCOR1, NCOR2, NDUFAB1, NEU1, NEU2, NEU3, NEU4, NFKB1, NFYA, NFYB, NFYC, NPAS2, NR1D1, NR1H2, NR1H3, NR1H4, NR2F2, NRF1, NSDHL, NUDT19, OCRL, OLAH, ORMDL1, ORMDL2, ORMDL3, OSBP, OSBPL10, OSBPL1A, OSBPL2, OSBPL3, OSBPL5, OSBPL6, OSBPL7, OSBPL8, OSBPL9, OXCT1, OXCT2, PCCA, PCCB, PCK1, PCTP, PCYT1A, PCYT1B, PCYT2, PECR, PEMT, PEX11A, PGS1, PHOSPHO1, PHYH, PI4K2A, PI4K2B, PI4KA, PI4KB, PIAS4, PIK3C2A, PIK3C2B, PIK3C2G, PIK3C3, PIK3CA, PIK3CB, PIK3CD, PIK3CG, PIK3R1, PIK3R2, PIK3R3, PIK3R4, PIK3R5, PIK3R6, PIKFYVE, PIP4K2A, PIP4K2B, PIP4K2C, PIP5K1A, PIP5K1B, PIP5K1C, PISD, PITPNB, PITPNM1, PITPNM2, PITPNM3, PLA1A, PLA2G10, PLA2G12A, PLA2G12B, PLA2G15, PLA2G1B, PLA2G2A, PLA2G2C, PLA2G2D, PLA2G2E, PLA2G2F, PLA2G3, PLA2G4A, PLA2G4B, PLA2G4C, PLA2G4D, PLA2G4E, PLA2G4F, PLA2G5, PLA2G6, PLA2R1, PLB1, PLBD1, PLD1, PLD2, PLD3, PLD4, PLD6, PLEKHA1, PLEKHA2, PLEKHA3, PLEKHA4, PLEKHA5, PLEKHA6, PLEKHA8, PLIN1, PLIN2, PLIN3, PMVK, PNPLA2, PNPLA3, PNPLA4, PNPLA5, PNPLA6, PNPLA7, PNPLA8, POMC, PON1, PON2, PON3, PPARA, PPARD, PPARG, PPARGC1A, PPARGC1B, PPM1L, PPP1CA, PPP1CB, PPP1CC, PPT1, PPT2, PRKAA2, PRKAB2, PRKACA, PRKACB, PRKACG, PRKAG2, PRKD1, PRKD2, PRKD3, PSAP, PTDSS1, PTDSS2, PTEN, PTGDS, PTGES, PTGES2, PTGES3, PTGIS, PTGR1, PTGR2, PTGS1, PTGS2, PTPMT1, PTPN13, RAB14, RAB4A, RAB5A, RAN, RELA, RGL1, RORA, RUFY1, RXRA, RXRB, SACM1L, SAMD8, SAR1B, SBF1, SBF2, SC5D, SCAP, SCD, SCD5, SCP2, SEC23A, SEC24A, SEC24B, SEC24C, SEC24D, SGMS1, SGMS2, SGPL1, SGPP1, SGPP2, SIN3A, SIN3B, SLC10A1, SLC10A2, SLC22A5, SLC25A1, SLC25A17, SLC25A20, SLC27A1, SLC27A2, SLC27A3, SLC27A5, SLC2A4, SLC44A1, SLC44A2, SLC44A3, SLC44A4, SLC44A5, SLCO1A2, SLCO1B1, SLCO1B3, SMARCD3, SMPD1, SMPD2, SMPD3, SMPD4, SP1, SPHK1, SPHK2, SPTLC1, SPTLC2, SPTLC3, SPTSSA, SPTSSB, SQLE, SRD5A1, SRD5A2, SRD5A3, SREBF1, SREBF2, STAR, STARD10, STARD3, STARD3NL, STARD4, STARD5, STARD6, STARD7, STS, SULT2A1, SUMF1, SUMF2, SUMO2, SYNJ1, SYNJ2, TBL1X, TBL1XR1, TBXAS1, TECR, TECRL, TGFB1, TGS1, THEM4, THEM5, THRAP3, THRSP, TIAM2, TIPE1, TIPE2, TIPE3, TM7SF2, TMEM86B, TNF, TNFAIP8, TNFRSF21, TPTE, TPTE2, TRIB3, TSPO, TXNRD1, UBE2I, UGCG, UGT1A9, UGT8, VAC14, VAPA, VAPB, VDR, WNT1, WNT10B, ZNF467, ZNF638
